Paper: PMC7674368
Source: Rummagene, which extracts columns of genes from supplementary tables. Genes are given as human symbols even where the study used another organism, and not in the table's order.

Column: 12020_2020_2460_MOESM1_ESM.doc-0-ACE
Caption: Mini Kit (QIAGEN, Hilden, Germany). The proband underwent next-generation sequencing using a panel containing **1**  Supplemental Table 1
Genes (16): BBS2, BBS1, AIP, AGT, BBS5, ATP1B1, BBS10, APOA1, AGTR1, ADD1, BBS4, BBIP1, ALMS1, BBS12, ARL6, ARMC5

Column: 12020_2020_2460_MOESM1_ESM.doc-0-BBS7
Caption: Mini Kit (QIAGEN, Hilden, Germany). The proband underwent next-generation sequencing using a panel containing **1**  Supplemental Table 1
Genes (16): CYP11B1, CACNA1H, BMPR2, BBS9, COL4A3, CEP19, CUL3, CORIN, CDKN1B, CLCNKB, CEP290, COL4A2, COL4A1, CCND1, CYP17A1, CACNA1D

Column: 12020_2020_2460_MOESM1_ESM.doc-0-CYP21A2
Caption: Mini Kit (QIAGEN, Hilden, Germany). The proband underwent next-generation sequencing using a panel containing **1**  Supplemental Table 1
Genes (16): HSD11B2, IFT27, FMO3, ECE1, GNB3, GUCY1A1, EGLN1, EPAS1, FGA, EGLN2, GDNF, GNAS, FN1, HMBS, FH, CYP3A5

Column: 12020_2020_2460_MOESM1_ESM.doc-0-IKBKAP
Caption: Mini Kit (QIAGEN, Hilden, Germany). The proband underwent next-generation sequencing using a panel containing **1**  Supplemental Table 1
Genes (16): NOS3, MKS1, MAX, MYH8, MEN1, MKKS, KCNMB1, NF1, KCNJ1, LYZ, KIF1B, KCNJ5, NOS2, LZTR1, KLHL3, LZTFL1

Column: 12020_2020_2460_MOESM1_ESM.doc-0-NR3C1
Caption: Mini Kit (QIAGEN, Hilden, Germany). The proband underwent next-generation sequencing using a panel containing **1**  Supplemental Table 1
Genes (16): SCNN1G, SDHAF2, SDHB, NR3C2, PRKAR1A, SCNN1B, PLIN1, PDE8B, SCNN1A, PTGIS, RGS5, SDHA, PDE11A, RET, SDCCAG8, PDE3A

Column: 12020_2020_2460_MOESM1_ESM.doc-0-SDHC
Caption: Mini Kit (QIAGEN, Hilden, Germany). The proband underwent next-generation sequencing using a panel containing **1**  Supplemental Table 1
Genes (15): SERPINA6, TRIM32, TNXB, SLC12A3, VHL, SELE, SLC12A1, WNK4, WDPCP, TMEM127, WNK1, SUMO4, STOX1, TTC8, SDHD
